Paper: PMC11148086
Gene lists read by software from the paper's tables and supplementary files (Rummagene). Names were converted to human gene symbols, whatever the organism studied; row order is not kept.

Column: 41467_2024_48286_MOESM6_ESM.xlsx-candidate_genes-Candidate_gene
Genes (415): NAPSA, RAB27A, NOS1, TPCN2, CSNK2A2, DSC1, EMP1, TMCO1, DPY19L1, PSMB5, RPRD2, EPN3, PRKCQ, GTF2E1, ZNF23, NOAZFP, PEX19, POT1, DENND1B, P2RY6, CKAP2, ARHGAP42, ABCC11, ITK, FBXW10B, VGLL3, ARHGAP25, GLP2R, MIPEP, ADM, SUCLG2, WNT9A, YTHDF3, TMEM82, GSDMC, PRSS12, BCL7C, COXFA4, LIPF, STIM2, ADAMTS15, PPP2R5E, PLXNA1, DHX35, RAB30, USP22, RSL24D1, UTRN, SCARF2, SLC27A3, PLEKHO1, PUM2, RGS2, LTBP2, KLHL26, LRRCC1, RPS29, MEGF8, ARHGAP32, BCL2L11, RHOB, LANCL1, NPEPL1, PER3, PARP8, MAP2K2, UBE3A, PTK2B, HSPA13, RPL26L1, COL12A1, CUL4A, ZMAT2, ZNF90, GORASP2, BACE2, SEMA4A, CPD, MTMR14, MYOF, SIX5, SYNE2, REEP3, DCAF17, PLOD2, ENO1, RPS6KC1, PUM1, FKBP5, ZZEF1, RPS19, MSR1, IQSEC1, IQSEC3, SFXN2, POLR2D, SPN, GXYLT1, ASB5, NR5A2, FAT4, SEMA4F, TRIP12, TOM1L2, FAR1, ZNF480, IRS2, SLITRK6, NLK, HRH4, CDCA7, CPNE8, SNTG2, SSR1, SRBD1, LZIC, NEIL3, COL5A2, ZNF24, ZNF112, HLX, PIP4K2A, MRI1, RBM33, ZNF614, SLC29A3, MGAT1, TOPORS, RGS4, NOMO1, ZNF287, SGIP1, CAMKK1, GAK, CEP120, SLC35B1, HYAL4, TLN2, TMEM65, SHPK, RDX, COMMD7, STK35, MICB, CDC7, ZMYM5, SMARCAD1, SCN2B, PRKAR2A, AP1G1, PIM3, SI, HEATR6, EHF, ALAS1, SNAPC4, UBE2K, CNTLN, NIPAL3, STARD7, NBPF1, WRNIP1, NID1, TYRP1, MAD2L1BP, SERINC5, TMEM233, ZNF320, SPDYE1, PTPRH, DNTTIP1, CTNNBIP1, CWC22, SP4, HINFP, DTHD1, METTL8, MOBP, RPE65, YPEL2, FSTL1, G3BP2, TTC27, GRK5, LGMN, PROS1, EYA4, TRIM29, SNRNP48, RAPGEF5, CDKN2A, NEK7, SPRING1, TYRO3, MYBL2, MME, B4GALNT3, MATN1, IBTK, DNAH5, RPLP0, GRAMD2B, BUD13, FERMT2, XPO6, SPRY2, SH3BGRL2, GSKIP, PPP1R21, RNF150, NHLRC2, NR4A2, BCR, TBC1D2B, FGL1, NUP54, SPTSSA, SLC25A31, NEK1, RPRD1A, VEGFC, RNF138, SYT6, TAB2, SEMA3A, FRK, ARHGAP20, RTN1, LAYN, PLA2R1, HOXB9, SHC4, SCGB2B2, ASAH2B, CACNB4, ANXA13, SCARA5, FGD3, OLA1, COX6C, TMEM254, ZNF362, PKM, RRP1B, CDH17, C2CD2, LPAR1, DPEP1, TRPS1, SLC23A2, ALKBH3, TNFRSF19, YAP1, RSPH3, CFAP251, ABHD13, NEU3, CACNG4, HOMEZ, RPN1, REPS1, OSBP, RND3, ETS1, FANCF, PKP4, CLINT1, EIF3E, KLF10, TLE3, ANKS6, PALD1, CEP55, SDHA, L2HGDH, MRPL4, ZDHHC20, SH3GLB1, NDUFA9, GMEB1, CPO, SCYL2, UBE2E3, TRIM2, C1orf141, UGCG, MAGOH, SLC7A1, TRAPPC12, RUMY2, TJP1, ZNF626, FAM161A, INHBB, KCNK2, REDIC1, BTNL8, EVA1A, EGLN3, KRTAP11-1, PHYH, BIN1, ZNF33B, GLRX5, WDR88, DCAKD, TRIM9, TBC1D21, POLR1A, DPYSL2, PSG11, PARP11, VN1R2, CTLA4, UBE2V2, RP1L1, NELFCD, VCAN, HOMER1, PEX14, NRIP3, SLC25A16, MICAL2, DNAJC18, AHCTF1, DMRT3, OPTC, IMPG2, PRKAR2B, ACTR3B, TAF1B, STAT4, SLC39A14, GNAL, ZNF804A, FBXO8, MMP19, LPGAT1, RAD50, TMEM41B, CNOT6L, TBX15, ZNF605, PURB, NAMPT, EIF4E2, EXOC5, ENDOV, TMEM170A, BTRC, ZNF248, GLRX3, HIPK3, PRKRIP1, RMND5A, TBX19, TTC32, TRPC6, TMEM18, NUP37, DAB2IP, SEPTIN9, MCOLN3, SAFB2, UTP4, FSHR, MYPOP, TRIM44, PHF7, OR5P3, SERPINB8, ZFP1, BRCA2, PSD4, DCLRE1A, MYO1B, ZFPM2, MRPS6, COPZ2, CD274, DNMT3A, CHMP7, ACOX3, ST6GAL2, SH3TC1, SLC25A24, SNAI1, RETREG2, TRIM32, AKR1D1, RNF130, SNX6, LIMD1, CHD1, SCARB1, CD59, ANKRD34C, RBM17, FBLN5, SPSB1, MYH3, COG6, ARID1B, PIGS, RGS9, SLAIN2, ATP5MC1, MTPAP, LRRC37B, AQR, POLG2, SLC2A3, FLRT2, RPL11, UBB

Column: 41467_2024_48286_MOESM6_ESM.xlsx-5C-Unnamed_0
Genes (6): PLXNA2, TOM1L2, COL5A2, MAP2K2, MYO1B, SEPTIN9

Column: 41467_2024_48286_MOESM6_ESM.xlsx-5G-Gene
Genes (374): ACTR8, CHRNA2, PIK3R2, RIPK2, USP24, NF1, CCDC87, MUSK, ZFPM2, JCAD, BACH1, ABHD2, QSOX2, F8, ATP2A1, PCDHGA12, OR5B17, PRC1, PKDREJ, EXOC1, ALOX15B, HRH4, TBC1D5, ASPH, CYFIP1, STEAP2, KATNIP, UMODL1, DPH2, DPEP3, MUC16, TXNDC15, ARHGEF18, SRRM4, ZNF462, MTMR12, STKLD1, NEXMIF, MAP7D3, SLAMF6, CDAN1, MTHFD1L, RASA2, ZNF267, MRTFB, KHDRBS3, LOXL3, DPY19L4, MGAT4C, COL26A1, EMSY, GLYATL2, FLG2, PALM2AKAP2, DPP10, DDX52, ZNF791, HLA-G, NT5E, PRSS16, MGRN1, MPHOSPH10, SVEP1, CBLIF, FBXW8, RHBG, AP2A2, AREL1, MUC3A, TSR1, CST9, CLPTM1L, BLOC1S3, OBSCN, TYW1B, PKNOX2, CHMP4A, OTOF, INKA2, ZDHHC14, ZNF32, ZNF148, AASDH, DLGAP3, CPED1, DRD3, ARHGEF15, TMPRSS5, ZDHHC9, NOL9, NEK1, BCORL1, GADD45B, TBXAS1, ADCK1, MYT1L, AHCTF1, ZSCAN25, TENM2, ARHGAP5, NACA, LYN, KCNT2, FBH1, NEFH, ATP2B2, NKIRAS2, PRMT8, SYT17, LSS, SUN1, LIMD1, TXLNA, AFDN, NCOA3, AGTPBP1, GALNT2, MIA3, NUP210L, NEUROD1, TAPBP, FYB1, CAD, SLC26A7, AACS, EXOSC10, OR13C5, NOTCH2, IPMK, QRICH2, ADAMTS20, NSMCE2, SEC23IP, DNAH1, COASY, SCYL1, PSME1, CNNM4, TRRAP, PDE12, ZNF682, SKIC2, KIT, VAV3, KCNMA1, DDI2, STAB2, FRMD6, EVC2, MOCS3, SERPINA5, PHKA1, PRKD3, TENT2, SH3TC2, CASP2, HLA-DRB1, LAMP3, RASA3, PPFIA4, KAZALD1, MAST3, NKTR, MYH15, IQSEC2, KLHL24, FBLN5, OR4K2, RABEP2, PCDH12, BLTP1, BOLL, CLTRN, IRF6, PDCD2L, TNS4, COL9A2, H4C11, DLG5, SIK3, ATP1A1, COG1, PTPN12, AIFM3, ABCF1, AVIL, ADH4, XPO6, SOX13, PROKR2, TMEM43, PARP10, CCDC88A, HIPK1, PARP3, AWAT1, GDF2, SMYD4, SAMD9, DNAH10, ERN1, RIT2, AFF2, SORBS2, SCRN1, INPP5F, TNIK, TKT, NTNG1, PKD1L1, THBS2, SRRM2, BRCA2, DNM1, VWF, ZNF716, RARA, ADAM33, DDX25, GOLGA4, DIP2C, CASP9, DNAH8, NXF3, PLCB3, WDR1, UBR4, PSMC3, CHMP1B, AP4B1, METTL17, CETN1, GRIN3A, UBXN2B, DOC2B, PHF21B, HNRNPA3, FOXJ2, OSBPL1A, FHIP2B, FAT1, NR6A1, ARHGAP20, NLRC5, SCN11A, PPP1R35, BPIFC, KAT2A, BDKRB2, TNPO2, MAP2, GSDMB, KASH5, ANGPTL4, APOBEC3B, CHEK2, YAP1, BSN, PGBD2, ZNF491, ANKAR, ZMIZ1, EPG5, DIPK1C, LIMCH1, DIAPH2, ABHD13, SYTL3, TEK, PLCB4, KAZN, NARF, FRMPD1, POLR2B, RPS6KA2, EBF2, PCDHGB4, RELCH, CLPTM1, RNF213, EPHA2, KIR2DL3, ARFGAP2, SCAI, IGF2R, DACH1, SAMSN1, DGKB, DZIP1L, DOCK11, ADAMTSL2, ZNF429, ESF1, SLCO4A1, MX2, CAPN10, H3C10, PCDHGA5, SACK1D, SPAG1, CNGB1, AKAP1, GCNT2, LRRC7, SNED1, TAF1, WAC, KCNA6, ZNF536, PRLR, GLG1, OAS1, SPMIP7, IGSF9, PHLDB1, NAA38, GPR149, ZBTB38, ARHGEF10, KRT77, AHNAK2, DXO, ZDHHC12, EVA1C, BDKRB1, SYNE1, HECW1, ADCY7, GLI1, ME1, OVGP1, BNC1, AXIN2, ALG8, OR5B21, DRG2, COMP, TBX20, ABCC12, NPR2, DONSON, ZNF395, ZNF169, TUBB8, CHIA, ECEL1, XIRP1, COL17A1, SLC13A3, KEL, RASSF2, ZNF451, ZNF197, ZBTB1, NBPF3, SENP6, AK7, MUC17, NUP160, MARK4, TBC1D21, DNAAF1, TRPV4, MKI67, CFAP74, TRPV2, LAMB1, PDE8A, CUL7, HASPIN, CRLF1, BNIP5, IFT172, PRAMEF12
